Paper: PMC11384946
Gene lists read by software from the paper's tables and supplementary files (Rummagene). Names were converted to human gene symbols, whatever the organism studied; row order is not kept.

Column: mmc1.pdf-10-primers; mmc3.pdf-69-primers
Genes (13): FABP4, CPT1A, IRS1, FAS, LIPE, TBC1D1, PDK4, TBC1D4, IRS2, INSR, PPIA, SLC2A4, LPL
